Paper: PMC12624017
Source: Rummagene, which extracts columns of genes from supplementary tables. Genes are given as human symbols even where the study used another organism, and not in the table's order.

Column: 41392_2025_2472_MOESM4_ESM.xlsx-FAM114A1_binding_proteins-Table_S3_Potential_FAM114A1_binding_partners_identified_by_co-IP_Mass
Genes (225): AARS1, AASDHPPT, ABCE1, ACAT2, ACLY, ACP1, ADRM1, AHCY, AHSA1, AHSG, AK2, ALDOA, ALDOC, ANP32E, ANXA5, APEX1, APLP2, APRT, ARF3, ARF5, ARHGDIA, ARL8A, ASNS, ATAD3A, ATIC, ATP1A1, ATP1B3, ATP2A2, BBS1, BCAP31, BTF3, BZW1, C18orf63, CA2, CACYBP, CALR, CANX, CBR3, CCDC47, CCT2, CCT3, CCT4, CCT6A, CCT7, CCT8, CDC34, CDC42, CFDP1, CKB, CLCA4, CLIC1, COPB2, COPRS, COQ8A, CSE1L, CSRP2, CUTA, CXCL12, CYCS, DBF4, DDT, DDX39A, DDX5, DPT, DSG1, DYNC1H1, E2F4, EEF1B2, EEF1D, EEF1G, EIF1AX, EIF2S1, EIF4E, EIF4G1, EIF5A, ENO1, ESD, FAM114A1, FER1L6, FKBP4, GADD45GIP1, GANAB, GAPDH, GARS1, GART, GATA6, GFPT1, GIGYF1, GLO1, GMPS, GOT2, GPI, GRPEL1, GSTP1, HMGB2, HMGB3, HMGN1, HMGN2, HOXB8, HSD17B10, HSP90AA1, HSP90AB1, HSP90B1, HSPA4, HSPE1, HSPH1, HYOU1, IARS2, IPO7, KCTD5, KRT16, KRT17, KRT6A, LANCL1, LDHA, LDHB, MAPRE1, MARCKS, MAZ, MCM6, MDH1, MMUT, MRI1, MRPS9, MSH6, NAE1, NASP, NUP107, NUP133, NUTF2, OLA1, P4HB, PAICS, PARK7, PCDHB12, PCK2, PDIA3, PEBP1, PFN1, PGK1, PHB1, PHLDA2, PIK3R1, PIP, PKM, PPA1, PPIA, PPIB, PPM1G, PPP2R1A, PRDX6, PRMT1, PRPS1, PSAT1, PSMA1, PSMA3, PSMA5, PSMA6, PSMA8, PSMB1, PSMB5, PSMC3, PSMC4, PSMC6, PSMD11, PSMD14, PSMD6, PTPRD, PUM1, PYCR3, RAB11A, RAB1B, RAC3, RANBP1, RARS1, RAVER1, RBBP7, RBM4, RCN1, RHOA, RPL38, RPS21, RTN4, SARS1, SCAMP3, SCN9A, SET, SH3PXD2B, SLC7A5, SLC7A6OS, SMU1, SPTLC1, SSB, STIP1, SULT1C4, SURF4, SYPL1, TALDO1, TARS1, TBC1D31, TES, TIMM13, TIMM44, TKT, TMED10, TMX1, TRAP1, TRIM4, TSLIG3B, UBA1, UBE2D3, UBE2NL, UMPS, UQCRC1, VAT1, VDAC2, VPS4A, WDR11, YARS1, YWHAB, YWHAE, YWHAQ, YWHAZ, ZMYM4, ZNF391

Column: 41392_2025_2472_MOESM7_ESM.xlsx-FAM114A1_signature-Table_S6_FAM114A1_signature_gene_list
Genes (24): ADAM8, APC, ARRDC3, BNIP3, BOK, BOLA2B, CCDC85B, CHMP1B, COL4A2, DDIT4, DHCR24, DSTN, E2F4, EDIL3, EGLN3, ELN, ERH, FAM114A1, FKBP1A, FOSL2, GLIPR2, HMOX1, HSP90AB1, IGFBP4

Column: 41392_2025_2472_MOESM7_ESM.xlsx-FAM114A1_signature-Unnamed_1
Genes (23): KCTD11, KHSRP, LRRFIP1, MT1G, MTDH, NDUFV3, PDGFA, PGAM1, PIK3CA, PLEKHB2, SDC4, SEL1L, SND1, SYT8, TAGLN2, TBCC, THBS1, TMEM126A, TMEM160, TXNDC17, U2AF1, WASF2, XPNPEP1
